Paper: PMC4179697
Source: Rummagene, which extracts columns of genes from supplementary tables. Genes are given as human symbols even where the study used another organism, and not in the table's order.

Column: DataSheet1.DOCX-0-Mammalian_homologue
Caption: to monitor the endocytic activity of coelomocytes in situ (Figure 3B) (Fares and Greenwald, 200**1**)  Click here for additional data file
Genes (11): CHRNB1 EHD1 MTMR9 VPS45 SIX2 RBSN CADPS MTMR6 ATP2B4 DNAJC13 VPS18
